Paper: PMC3961179 (part 1 of 3)
Source: Rummagene, which extracts columns of genes from supplementary tables. Genes are given as human symbols even where the study used another organism, and not in the table's order.

Column: pcbi.1003517.s010.xlsx-ST4A_PD_SI-Table_S4A; pcbi.1003517.s010.xlsx-ST4A_PD_SI-Unnamed_22; pcbi.1003517.s010.xlsx-ST4B_PD_SI_genes-Table_S4B; pcbi.1003517.s010.xlsx-ST4B_PD_SI_genes-Unnamed_3; pcbi.1003517.s010.xlsx-ST4B_PD_SI_genes-Unnamed_17
Caption: SI analysis enabled us to detect 1,652 alternatively spliced exons in 1,221 distinct genes (**Table S4A and S4B**)  Alternative splicing events in PD leukocytes pre- DBS compared to HC, post-DBS on stimulation compared to pre-DBS and following one hour off electrical stimulation compared to on stimulation, were detected through a variety of analysis approaches including Splicing Index, Linear Regression, FIRMA and ASPIRE on both junction and exon levels as well as combined. Functional GO analysis results are given as well. (XLSX)  Click here for additional data file
Genes (1182): C9orf85 SANBR ATR G6PC3 NAP1L1 RAB3GAP1 ANKRD13C CREM MED12L ZNF81 WDR77 PCM1 RSAD2 NUP205 CEP170 TLE5 TXNDC12 SIK3 TMEM68 CENPK TRIM27 ZDHHC4 IKBKB AP2B1 TRIM11 MARS1 STAT6 NPHP3 GLUD1 MTRR FBXL4 MSH5 SVIL MIA2 MTMR2 RGS3 DPY19L3 NCAPD3 PPIL4 EPS15L1 RAB5IF DNAJA3 BPTF WDR7 EFCAB13 MED23 GBF1 TNIK COPG1 ARID1A CDAN1 CLMN USP18 GOLGA1 SAMD3 UBR1 ZFP30 INTS7 MRPL48 EIF4G3 RRP9 MED22 CEP290 CWC22 BAX ACYP1 PHF19 NUP210 MBD1 IFT57 GCN1 KMT2E SMYD5 DIS3L2 FBXW4 EXT1 NPRL2 INSIG1 OGFOD3 RPL34 PLA2G7 E2F4 BTN2A2 ATXN7L1 ZC3H8 CATSPERE ANKIB1 NOP56 LTBP3 HUWE1 GATD1 LPIN1 FIRRM KAZN NUP160 SENP2 POMGNT1 SGTB EIF3E ZNF789 XPOT MAP4K3 GYG1 SEC24C RBM19 INTS11 TECPR1 PPIE LRWD1 ABHD16A CNEP1R1 SMG5 TAB1 CD40 CACNA1E PTPN1 OTUD4 PRMT9 MAP4K5 GAA MECR EFL1 SRRM1 NEDD9 ANKRD36 MAPKBP1 CCHCR1 PLXND1 PPP1R9A TSPAN13 ANKRD28 ABCB7 CPSF6 OXR1 MACF1 HIF1AN SOX13 KDM4C GSN TXNDC11 PNPLA6 SSRP1 IMPDH2 TGDS PHF1 APIP IPO8 PTK2B MAP3K6 ATP13A3 PDE8A FUS PLIN5 RIN2 ARFGEF2 GMPPA SLC15A2 TRIO CFAP45 ELP3 LITAF AMZ2 SUPT6H SLMAP RANGRF KDM1A BRD2 TPM1 JAK1 DYRK1B TRIM14 CLCN6 ARAP1 RBBP8 TWF1 TRRAP ELP6 TIMM10B ACTR3 DENND6A KLHL8 ITPR1 VASP ARPC4 GPN2 OSGEPL1 AEBP2 SEC14L1 SETD5 SLC25A25 FBXO9 SKIC3 SRM NUDT2 EEIG2 RPF2 FCHSD2 SRC TAF2 ARMH1 ARHGAP21 BAP1 PFKFB2 FIP1L1 LRSAM1 ANKRD27 BRD7 USP10 TANC2 USP11 SYCP2 EHMT1 RIOX2 PIEZO1 KYNU REPS1 ERMARD SNAPIN SETD4 JADE2 SMG6 ASXL2 SMC5 UBR3 ABCA2 HMBS ATP6V0A1 MIDEAS BMS1 SCARB2 ATAD5 AGTPBP1 ZNF493 PHF8 L3MBTL4 MINK1 TAF1 FER EIF2AK3 PLA2G4A SIDT2 PARP1 PCNX2 METAP2 ECPAS NAT10 MAP2K6 EXOC2 MFSD1 BIRC6 BTAF1 DPY19L1 RASGRF2 GK5 PRKDC TPM3 RAP1GAP2 PRRC2C IFNAR2-IL10RB BBS9 STAU2 TAF4 KLHL2 WDR18 TOMM70 ZNF609 CNOT10 BAZ2A MYO5A CENATAC PROSER3 ARHGAP26 PDE7A ZC3H14 TBC1D32 PANK4 NCAPD2 BMAL1 CCP110 PPME1 VPS13C CKAP5 MON2 CLCN7 UBE2Z VPS16 MRPL39 XPO1 IGF2R CLEC4C CCDC159 TTYH3 DAAM1 OSBPL7 CCT2 FLT3 GHITM RALGDS SUPV3L1 RRP1B NMD3 EML3 LAIR1 CNOT11 ELMOD3 PRPF8 CXXC1 SUGP1 MIA3 PCGF3 L3MBTL3 MDFIC NOL10 SLC12A2 MYOF NFE2L2 LRBA DMXL1 CDC16 SGK1 AP4M1 PTPN9 GTF3C5 FCGR2A FAM120B PIK3CA TDG TRIM56 ZMAT3 LONRF1 OSBPL9 APC DNAJC21 SUCO DBI ZRANB2 BRCA1 RCHY1 PTPN2 MAPK13 SDHA NSD2 BPHL AMDHD2 CTSH SGF29 TRIP11 PTPN4 PSRC1 TRIM22 RBBP4 TMEM94 PDSS2 CTBP2 NR3C2 GTF3C3 TTC27 FCHO2 RMC1 PKHD1L1 RSPRY1 MPP7 ARRB1 HAUS8 ITPR3 TNPO1 ZFX AGER HELB RCBTB2 DBF4 PFKM SLC4A7 TSC2 BBS4 DOCK8 NSUN7 WASL NDUFB1 ARHGAP19 MYCBP2 ZNF624 LTA4H PMF1 PARP4 XIAP DCAF1 SLC11A2 C2CD3 COQ8A GOLGA2 TCTN3 TNFSF10 NLRC4 ABHD2 PASK CENPN CD44 AOAH VWA8 NDRG2 SUPT5H DNHD1 SKP2 SPICE1 DTX4 LCK RALY R3HDM2 TNRC6B PLK3 PXN CERT1 VAV1 CABIN1 SMC2 SLC9A6 SEC63 PSD4 SMPD4 HCFC1 NKIRAS2 BCAS3 UBR4 VPS26B ITGAE PSMD1 IL12RB1 RAPGEF1 ENOSF1 RALGPS1 CEP63 DRC8 EXOSC10 CUL5 EIF4ENIF1 HEATR6 SS18L1 ZFAND1 LANCL2 DZIP3 HAL SETDB2 CDC42 P2RX1 PDCD6IP BANK1 SDAD1 MTO1 DBN1 UBAC2 EIF3A CHD3 MRPL33 MAGOH KIF21B ANKAR DHX30 WDR41 MARK2 NF2 SRRD PHLPP2 EIF4A2 CCDC141 EBNA1BP2 MED1 PDCD6 CEP44 ITSN1 TJP2 ESYT2 UBE4B PLA2G6 PIGH UBE3D SAMHD1 MGA PIGU ALDH9A1 ZNF445 PMS2 ZNF543 AFG2B DOCK9 DLG1 SMG7 KIF3C BACE2 SAXO6 TRPM6 GOSR1 RALGAPA2 EEFSEC FOXN2 TNRC18 RMP64 UTY AAMP SLC16A5 USP24 CSNK1G3 ZNF280D TUBGCP2 ANAPC4 PPP3CC AKAP9 CTDP1 U2AF1 NCBP1 ZFYVE26 CORO1A CUL3 BCS1L LIPN PHF12 U2SURP DNAH1 MINDY2 KMT5C COMMD7 ZKSCAN5 CDYL SLC25A26 INTS15 NOP2 CDC27 TRAPPC10 YAF2 TMUB1 PLOD3 DNAJC10 DDX31 LMF2 EEIG1 SLC12A4 ABCC5 SAMD4B MCPH1 MED12 FASTKD2 LAMTOR3 RABGAP1 TMEM181 CWC15 RELCH HAT1 SFMBT1 VWA5A PCIF1 FHIP2B TBC1D8 AHR ZNF589 DDHD2 KIF13A CTPS1 VIRMA GGA3 TAPT1 LRRK1 GPS2 PFKL COL18A1 ADM NPL MICAL2 STRN EIF5 FRY COBLL1 RCBTB1 GRK6 NASP RNF168 CEP104 COPG2 OSBPL3 ACSL3 ANXA6 APPL1 UBE3A MAGOHB SPTAN1 DRAM1 DCTN1 SLAMF1 DHX40 SLC25A46 RTRAF PCYT2 EZH1 SUPT20H ATP11C INPP4A LILRB3 SMARCA4 DNAJC1 MDN1 UGGT2 PLB1 SP140 LDLRAD4 PALB2 GALNT3 ALDH3A2 TCOF1 PSAP TTLL7 OPA1 RBL1 NCSTN LSS SEPTIN5 ATXN10 BTF3 GPAM KDM5C ATP5F1A EXOSC1 IARS2 ZMYM5 APOOL PATL1 DGKG TNRC6C API5 ACAD11 WDR19 SENP1 PRPF19 THOC2 KMT2C RBM39 ZNF138 UBR5 ITGAV FAR2 POLA2 LILRA2 ZNF626 FASTKD4 R3HCC1L RB1CC1 KIF20B CALM1 SLC37A3 SLC44A2 EIF6 RRM1 XRN2 RNF182 FANCI PEX5 ANK3 MBD2 RLIG1 BCL2L13 SEC16A METTL3 HYOU1 DIAPH2 MFN1 TSEN2 PROSER1 ERMP1 IRAK4 TMEM209 AFF4 ACTR6 RIC1 HADH MBD6 RGL1 SNRNP200 QRICH1 LGALS3 PKP4 BRD4 TMEM106B NUDT9 TARS3 POFUT2 EXOC6B SP4 ATG13 DPM2 SDCCAG8 LPCAT4 SLC18B1 SCCPDH STXBP4 INTS1 DDX59 MEI1 ADK HNRNPF FAM185A DCUN1D1 UBAP2L PPM1H LARP1B BSCL2 CD5 SPATA20 TNKS AARS2 SLC10A7 IL33R ECI2 HPS5 RAF1 ACOX3 TLK2 CHD2 ZNF208 SUSD3 RO60 YES1 STK38L P4HA1 FLACC1 TIPRL NOAZFP UBAP2 USP28 ABCA7 FRYL SPEF2 ACAD10 MBD5 NUCLEOLIN BTBD6 PCNT PPAN-P2RY11 FARP2 PTOV1 HMGCS1 RALGAPB ATP10D FUBP3 ZNF511 PHACTR2 FUNDC2 KNTC1 SYNCRIP PDE4A CAPN7 STAM CDK5RAP1 APOBEC3G MGMT CSDE1 ATP6V1D RBM25 PAIP1 UTRN ANKRD44 TCF3 MFN2 TARS2 OLA1 KIF2A MADD MRPL55 HIKESHI TSPAN15 UGCG PRIM2 MAP3K7 MBP SNAPC4 SIAH1 ATAD1 CEP85L ABCC3 MTHFD1 TMEM87B IP6K2 COPB1 NBEAL2 CDKL5 DDX39B DOP1B ZFC3H1 PDHX RNF170 PPP2R1B EP300 ATP13A1 DUS2 SLC35B4 PDLIM5 FKBP3 ATL2 RPIA P2RX5 SURF4 STAU1 KCNQ1 ABRAXAS1 SGSH WDR76 TOPORS SRBD1 SBNO1 ODF2 LRP1 CD200 FAH IMMP1L LMNB2 MLH1 PIP5K1A JPT1 RORA PRDM15 AK9 IDH3G VPS53 CTNNA1 ENGASE NUP214 SYNE1 TBCD UGGT1 ASCC3 PRKD3 CAMSAP1 ZNF451 DNAAF9 MAP2K5 PNPT1 TM9SF3 CAST ZKSCAN3 IPO4 TRMT1 PARVG PBRM1 CCR6 CLP1 SORL1 TUBGCP6 XXYLT1 RPS6KA1 SIRT5 ARL6IP6 GNE PARP15 PIP4P1 PRKD2 ZNF483 NPAT BBS7 CD2AP PIK3C2B NOM1 IFT88 RPP30 CLASP1 ETV3 CUBN VEZT WDR82 SAT1 SNX19 NUP107 RERE AGPS RSF1 GTF3C2 UBE3C TGFBRAP1 CTIF UBE2Q1 USP7 CSNK1G2 SLC4A2 BTBD9 ALDH1A1 YTHDC2 GCC2 VPS13A FPGS SND1 N4BP2 TIPIN THOC5 USP40 NNT CAPS NLRC5 NFKB1 LRCH1 ATG16L1 COA1 SF3B2 TMEM192 WDR5 CASP2 CS ARHGAP1 IPCEF1 ZAP70 EMSY ZFAND2B RPRD1B EDC4 FERRY3 GOLIM4 AAAS ADGRG3 KDM6B CNTLN FBRS PEX7 FNDC3B STK40 CEP120 CEP162 EXOC5 BLCAP IGFLR1 ARHGEF12 SRPK1 NTAQ1 PSMB10 PIGG TUT4 TRIQK RPL19 CSGALNACT1 DHX35 PLD2 VPS13B DNAJC13 CHM ABCA1 TOR1AIP1 MCCC2 USF3 SRRM2 CCDC18 BIRC2 RCC1 CNDP2 DMXL2 BDP1 KCNJ15 MAGT1 RARS2 LSM5 PRMT5 ANAPC1 VRK3 SIRPA POLR3C SFMBT2 ABCF1 HMGN3 LCOR MAP4K1 ZSCAN18 TMEM131 CLASRP ZNF384 RPS6KA3 SMARCAD1 SLC38A6 CAD FKTN INPP5F RNF31 GPAT4 TDRD7 USPL1 AKAP8L GUCY1A1 CREB3L4 DTHD1 GPR108 BYSL ASPSCR1 TCEA3 MAN2B2 ITGB1 TMEM268 GON4L ARHGAP17 PLD1 SAFB PACC1 TFAM TBC1D9B PCK2 CDK11A E4F1 KIFBP RBM5 LZTR1 KSR1 RUFY3 IL18RAP FBH1 APOBEC3D DNPEP DGKE PABPC1L CR1 EPSTI1 MAPRE3 CHD7 ABI1 LARP4 ZNF107 AGL ITGA6 KMT2D PTPA ABL2 RANGAP1 TANGO6 TXK MMS22L GANC UBXN2A EYA3 NOTCH1 ABCA13 IARS1 PHC3 TMEM144 RPAP2 MRTFA RAD18 GPI ABLIM3 CCNL2 HINFP TMBIM1 CDK7 NSD3 VPS8 DCTD CREB3L2 NCAPG2 WWC3 NPLOC4 PSMC5 PITPNB BRD8 COX6C CRYBG3 PHF2 WDR33 DPH5 FAM91A1 SMARCA5 BCOR MANBA TYW5 SCAF4 IDE MARCHF6 KRABD5 DNAJC25 SACM1L TAF1A UBAP1 OSBPL10 ZC3H6 ARAP3 TRMU HSF2 KIF1B PIM3 MKLN1 ALG13 CLTCL1 NBEAL1 BANP EXT2 SUCLA2 BBX DYSF UHRF2 HELZ PFAS METAP1 POP5 NBAS HGD CHAMP1 CCM2 ISCU SNRNP40 MLKL NEDD1 ABCD3 NSUN2 PPP1R12B ARFGAP3 PDE4B ADISSP MAGED2 FAM199X NRBP1 IRF3 SYNE2 MRPS33 GTPBP10 BABAM2 LRCH3 LRRFIP1 WASHC5 CSE1L CLPB RELL1 CEP70 UBN2 PRMT3 YPEL5 IDS BUD23 ZNF777 DCTN4 SGTA SAAL1 GLCCI1 POLR2A MDM2 DMTN PSME4 CDK14 EFHC2 RNF5 NUP54 MAPK9 RANBP3 CDS2 MYO9A ZNF432 NOD1 TSC1 PISD PACS2 MICALL1 SNRPA WDR27 BRWD3 ZNF346 ADAM28 FXR2 FYCO1 HECTD1 NAE1 C2orf42 TMEM183A ARFGAP2 TRIM5 MBOAT2 KCNN4 SMIM7 CD38 PDIA5 BAG6 NGDN ANTXR2 SLC9A7 AP1G1 TASOR2 SGK3 VMA12 RASA1 TBC1D2 ADCY3 NOSIP NPC1 MTCH2 HERC1 GPATCH1

Column: pcbi.1003517.s010.xlsx-ST4A_PD_SI-Unnamed_2; pcbi.1003517.s010.xlsx-ST4B_PD_SI_genes-Unnamed_2
Genes (1190): FIP1L1 GPAM TARS2 TRIP11 ARRB1 DPH5 PCYT2 COMMD7 SRBD1 BCAS3 RMP64 PCM1 ATP10D CWC15 GMPPA JPT1 GPI TNPO1 UTRN RRP1B COQ8A TANGO6 RNF168 MED12 SEC24C IGF2R CDK7 PARP15 NKIRAS2 DHX40 UBE4B SENP2 DYRK1B GBF1 DNAJC13 ATR RPIA PPP2R1B EIF4ENIF1 FASTKD4 FAM185A TPM1 PSD4 EIF2AK3 ECPAS INSIG1 NSD2 KRABD5 TRIM27 N4BP2 GNE PPM1H SIRPA AP4M1 MAP2K6 TUT4 AP1G1 GTF3C5 PDE4B GAA TOR1AIP1 EIF4A2 AMDHD2 RAP1GAP2 DHX30 ZNF626 EEIG2 INTS15 CD2AP PIK3C2B PHC3 AEBP2 POP5 RPS6KA3 EMSY BLCAP SLC4A2 SAAL1 PEX7 SUGP1 FUBP3 UBE3D MYCBP2 SKIC3 RPF2 KCNJ15 RAB3GAP1 ELP3 RBBP8 TMEM181 PDCD6 PHF1 COPG1 COPG2 DUS2 BTF3 DNAJC10 DPY19L1 FBRS TMEM183A NLRC4 PRKDC MIA2 DNAH1 MAGED2 TSEN2 APOBEC3D CDKL5 STAU1 VAV1 PLXND1 NCBP1 CKAP5 AKAP9 E2F4 U2SURP RSF1 SP4 ZNF107 MYO15B KIF2A PHF8 MTHFD1 TSC2 XPO1 KSR1 CCT2 NDUFB1 PIP5K1A FAH FERRY3 TRMU OSBPL3 CTIF KIF21B COL18A1 KLHL2 PASK CHM NBEAL1 LANCL2 ERMP1 CDAN1 DBF4 CTBP2 ACTR6 PCIF1 CLP1 BABAM2 RPRD1B MYOF RNF170 CRYBG3 RTRAF ZFAND1 SGSH PDE7A ODF2 ABCC3 PAIP1 PSMD1 FAM199X INTS1 LSM5 PPP3CC TRIM56 DOCK9 WDR77 RANBP3 ETV3 UGGT1 IARS2 KIF1B WDR7 PPIE POLA2 BPTF GPN2 GSN TIPRL NUP54 ATP6V0A1 ARHGAP26 CTDP1 KDM4C TADA2A ZSCAN18 CEP104 PACC1 TLE5 RPAP2 INPP4A UBR3 METAP1 NNT CPSF6 NCAPD2 NOD1 DBN1 TNFSF10 EXT2 RGL1 HNRNPF DNAJC25 ZNF511 SIGLEC14 MIA3 UBE2Q1 BPHL RBL1 GOSR1 CUL3 TM9SF3 VPS26B PDE8A MFN1 MARCHF6 WDR41 PDCD6IP TAB1 PROSER1 SAMD4B CACNA1E NOL10 EPSTI1 API5 TAF2 NAE1 PNPT1 MADD CLMN ALDH1A1 PIM3 CTSH DOCK8 FRYL JAK1 TGDS PCNT SLC35G6 CLCN6 PARP4 PCNX2 PDSS2 OLA1 APOOL CDC42 DNAAF9 NFKB1 LITAF PIGG TMBIM1 AGL ESYT2 JADE2 LTA4H LAMTOR3 GGNBP2 MFN2 FARP2 RAB5IF PLOD3 YTHDC2 DNAJC1 SLC44A2 FOXN2 VMA12 UBR1 SGF29 FCGR2A EHMT1 VPS8 TNIK KCNN4 ZNF624 ANKRD44 FRY TAF1A GCC2 ATXN7L1 LPCAT4 ANAPC1 STAM BRD7 NOP2 RIN2 ITPR3 VEZT IKBKB PMF1 BCOR YES1 SGK1 CEP290 CSNK1G2 IPO4 ATG16L1 VWA5A TNRC18 TXNDC11 CERT1 PLD2 BDP1 LTBP3 UBE3C NOSIP R3HDM2 HMBS ACACA FIRRM DNAJC21 SLC9A7 GHITM SIAH1 ANKRD28 SLC15A2 THOC2 WDR33 TMEM68 SLMAP BTAF1 CLEC4C MYO9A RBM19 IDH3G VPS53 INPP5F ARFGAP2 SMC2 CNDP2 DCTD DNHD1 BMAL1 BRCA1 GPR108 PLD1 ZNF346 MYO19 DIS3L2 ISCU SFMBT2 TMEM131 CREB3L2 ARHGAP19 LCK PCK2 BBS4 SUPT6H MAN2B2 AAAS HINFP YAF2 MBP ABCA13 ZNF589 R3HCC1L PEX5 C2orf42 ACSL3 RERE PISD TBC1D32 ZNF81 HMGN3 NOAZFP TXNDC12 TAF4 NOTCH1 CD200 TOPORS EXOC2 ABHD16A CNOT11 ADISSP POFUT2 TCF3 ANKAR PPIL4 LZTR1 SFMBT1 CAMSAP1 SSRP1 PTPN2 DDX59 CEP120 UBAP1 TAF1 BAZ2A UBAP2L DDHD2 AFG2B FBH1 PRDM15 USP11 CEP162 ABCB7 ADAM28 LILRA2 SLC11A2 NMD3 SURF4 ZRANB2 USP24 ITSN1 ABL2 SAMD3 RLIG1 GOLIM4 PLA2G7 MDM2 P2RX1 TFAM DGKE AARS2 CAPS TMEM268 SLC38A6 MPP7 MDN1 TUBGCP6 CXXC1 MAPRE3 PARVG DCTN1 ZNF483 ZNF543 SOX13 SRM INTS11 ZKSCAN5 WDR19 MEI1 OGFOD3 DNPEP SKP2 LSS SMARCAD1 ATP11C RUFY3 PRKD3 PFKM HCFC1 RIC1 MGA MRPL48 UBR4 BACE2 MBD6 SMARCA4 CLASRP UBXN2A RARS2 CSDE1 NUDT2 TUBGCP2 SNRNP200 MACF1 CEP170 NAP1L1 ARAP3 DMTN PRIM2 L3MBTL3 SYNE2 SCCPDH AGTPBP1 MAGT1 CENATAC TASOR2 DZIP3 PFKL SMC5 SMG5 PKHD1L1 TTYH3 USP7 RABGAP1 CDK14 ATP13A3 ARFGAP3 BUD23 FKTN ANXA6 HELB UBR5 PRMT5 RCC1 DENND6A SRRM1 DDX52 MINK1 OSGEPL1 STRN LRSAM1 PRPF8 SLC10A7 SF3B2 MGMT GCN1 MAP4K1 ATL2 ZFP30 NASP MBOAT2 PACS2 BBS7 ZNF384 PSMB10 ERMARD ZC3H6 CDK11A ZNF280D TPM3 RIOX2 G6PC3 SLC12A2 ANAPC4 IFT57 BMS1 EPS15L1 RSAD2 ASPSCR1 PHF12 TGFBRAP1 GPAT4 GPS2 PCGF3 CEP85L WWC3 CSNK1G3 RELCH KLHL8 TCTN3 MED22 SENP1 ELP6 LRWD1 PFAS MAP3K7 CDC27 CEP95 SLC25A46 ABCA2 RBBP4 IDE PLIN5 SPICE1 MKLN1 TMEM106B PRMT9 TCOF1 TLK2 RAF1 MAPK13 VWA8 BANK1 ANKRD13C PTPN9 ZNF789 PTPN1 PMS2 IL33R RORA SP140 SGTA AK9 ARHGAP1 MAPK9 MRPS33 MIDEAS LPIN1 DTHD1 USF3 IL12RB1 DCUN1D1 FCHSD2 IRF3 CATSPERE PIEZO1 VRK3 MRPL55 NCAPG2 TRRAP ZAP70 PSAP BIRC2 VPS16 SUCLA2 ZKSCAN3 MECR RASGRF2 ZC3H8 PHF19 TMEM209 TDG ACOX3 ARAP1 FYCO1 EDC4 NBAS HAUS8 FAM120B THOC5 NUP107 FLACC1 NUP205 SRRD CCR6 EIF5 NEDD9 NPC1 PKP4 USP28 DCAF1 ZFC3H1 MRTFA HECTD1 IARS1 FXR2 USPL1 ACYP1 CENPK SNAPIN CDYL RELL1 PDLIM5 POMGNT1 PBRM1 HUWE1 SMARCA5 ABCA7 CDS2 ZNF777 SUPT5H CD44 SUSD3 SEC63 DPM2 HMGCS1 ABRAXAS1 UGCG KIFBP LDLRAD4 UBAP2 EXT1 SCARB2 SORL1 SETD5 NBEAL2 SLC25A25 NPLOC4 MLKL CAD CNEP1R1 ARHGAP17 MAPKBP1 NGDN ENGASE BAX TIPIN SYNE1 KYNU ARFGEF2 PLA2G4A RB1CC1 HADH RALGAPA2 WDR18 ATP5F1A SMIM7 SAXO6 HSF2 CALM1 ARHGEF12 REPS1 TBCD SANBR DYSF FASTKD2 GOLGA2 TARS3 SIDT2 PALB2 BTBD9 IMMP1L RAPGEF1 STAT6 ZNF493 SLC25A26 SLC35B4 TBC1D9B SDHA EML3 DRAM1 RPP30 EP300 CAPN7 GRK6 IMPDH2 PDE4A ITGAV SUCO LCOR PIK3CA SYCP2 RBM25 ZNF445 MSH5 PIGU SMG7 ENOSF1 SETDB2 FCHO2 MCCC2 PNPLA6 RGS3 FPGS ABLIM3 TANC2 ELMOD3 LMF2 AP2B1 CREB3L4 ATAD1 ZMAT3 CD40 TNRC6C MTMR2 ATP6V1D SEPTIN5 BYSL PPP1R12B SCAF4 BAP1 PRPF19 GYG1 PPAN-P2RY11 SLC37A3 RRP9 ANKRD36 ATAD5 SNRNP40 GLUD1 TBC1D2 BCS1L NPRL2 ALG13 ANKIB1 KIF13A CEP63 DLG1 FKBP3 RNF31 CABIN1 OTUD4 PTOV1 DGKG RANGRF PRKD2 STXBP4 HIKESHI BTN2A2 FBXL4 CD38 ADCY3 TSPAN15 SNRPA PHLPP2 MTO1 SPATA20 PFKFB2 APC PLA2G6 KAZN COBLL1 CDC16 AGPS QRICH1 EEFSEC NPL GTPBP10 SLC16A5 ASCC3 XXYLT1 RCHY1 AOAH CLCN7 ABCC5 LMNB2 KIF20B DOP1B AHR ZMYM5 CD5 LARP4 CENPN DBI NSD3 DRC8 GATD1 TECPR1 ANKRD27 GANC MBD5 GTF3C3 SS18L1 ARMH1 ZC3H14 ITPR1 ABCD3 PTPA STRADA NPHP3 RNF182 PSME4 WDR27 NBPF14 ABCF1 RBM5 IFT88 TJP2 FAM91A1 TRIM11 ABHD2 ATG13 NCAPD3 HGD SETD4 TBC1D8 SLC9A6 L3MBTL4 ACAD11 SRGAP2 CCDC141 DPY19L3 KMT2E C9orf85 XPOT DAAM1 EIF3A PABPC1L TRPM6 HIF1AN SEC14L1 MAGOHB NSUN2 SUPV3L1 SPTAN1 FAR2 SIRT5 ARHGAP21 EIF6 VPS13C SGK3 CNTLN NUDT9 CHAMP1 TMEM192 TRIO ZFYVE26 DCTN4 DIAPH2 SMYD5 CCNL2 XRN2 IL18RAP MTCH2 TSC1 ALDH9A1 NAT10 EXOC6B CLTCL1 GLCCI1 MICAL2 AGER BRD2 APOBEC3G SZT2 ZFX MLH1 NTAQ1 RPL19 TRAPPC10 SGTB CTPS1 APIP FUNDC2 TRIM22 SACM1L NRBP1 HAL PIP4P1 SNAPC4 FER PITPNB TCEA3 C2CD3 MON2 TWF1 VPS13A PROSER3 VIRMA PDIA5 CEP44 CUX1 SRPK1 OSBPL7 METAP2 UHRF2 ARPC4 EIF4G3 CTNNA1 NSUN7 MDFIC MICALL1 TIMM10B DDX39B TMEM87B RPL34 STK38L PTK2B PLB1 CR1 CEP70 UBAC2 IP6K2 MAP2K5 ANK3 SYNCRIP STK40 BBX LONRF1 MAP4K3 KMT2C RALGPS1 LRRFIP1 LRCH3 PPME1 WDR76 PHF2 MED12L RALGDS BRWD3 PTPN4 NUP210 TOMM70 MBD2 GALNT3 LGALS3 GGA3 SND1 RCBTB2 AKAP8L CHD7 ABI1 SAMHD1 MCPH1 ZFAND2B ARL6IP6 GK5 KDM5C MMS22L AMZ2 MAP4K5 SRC TXK TRIM5 EFCAB13 NFE2L2 VPS13B BCL2L13 CCHCR1 SAFB CWC22 CNOT10 UBN2 COX6C AAMP SAT1 CDK5RAP1 SPEF2 CFAP45 LRRK1 BIRC6 ACAD10 BRD4 SVIL PRRC2C KDM6B IPCEF1 TRIQK HAT1 BTBD6 MFSD1 BAG6 TMEM94 FBXO9 RO60 NF2 TRIM14 HERC1 SNX19 LARP1B ADM PANK4 NEDD1 CCM2 ITGA6 CREM U2AF1 CHD2 ZNF208 EYA3 TNKS OSBPL9 ZNF451 RNF5 FNDC3B KDM1A ACTR3 CUL5 SLC18B1 PDHX TMUB1 LIPN EXOC5 FHIP2B SLC12A4 SLAMF1 CLASP1 CUBN MRPL33 USP40 MBD1 PHACTR2 LRP1 SRRM2 PRMT3 FBXW4 BBS9 PSRC1 TRMT1 ITGAE RALY GTF3C2 DDX31 ANTXR2 ARID1A PLK3 ADK HEATR6 NPAT CASP2 MED23 YPEL5 CAST SBNO1 MYO5A SMPD4 ADGRG3 SUPT20H LRCH1 CSE1L TYW5 SDAD1 RALGAPB MANBA ATP13A1 ASXL2 UBE3A CHD3 TTLL7 GOLGA1 EBNA1BP2 DHX35 ABCA1 PARP1 ZNF2 P2RX5 E4F1 NUP160 HYOU1 TNRC6B IGFLR1 MED1 CS USP18 CCDC159 GON4L EEIG1 AFF4 GUCY1A1 KIF3C POLR3C NDRG2 APPL1 UTY WASL KMT5C PATL1 COA1 NCSTN RMC1 WDR5 SMG6 OPA1 TMEM144 P4HA1 TAPT1 PSMC5 RAD18 CLPB TSPAN13 SLC4A7 WDR82 PIGH NLRC5 UBE2Z METTL3 KNTC1 VASP FANCI FUS RRM1 OSBPL10 KCNQ1 LILRB3 LRBA EFHC2 STAU2 INTS7 MAGOH MTRR ITGB1 DMXL1 MINDY2 XIAP EXOSC1 GPATCH1 EIF3E PXN DNAJA3 NUP214 PPP1R9A RSPRY1 DMXL2 TDRD7 SIK3 NOM1 ZDHHC4 NR3C2 USP10 BRD8 MRPL39 CORO1A ATXN10 BANP HPS5 RCBTB1 RPS6KA1 MAP3K6 IDS SEC16A FLT3 ZNF432 RANGAP1 RASA1 EZH1 DTX4 RBM39 ZNF609 ALDH3A2 WASHC5 NOP56 LAIR1 SDCCAG8 ZNF138 MARK2 BSCL2 HELZ NUCLEOLIN EXOSC10 UGGT2 TTC27 IPO8 COPB1 ECI2 CCDC18 IRAK4 CSGALNACT1

Column: pcbi.1003517.s010.xlsx-ST4C_PD_linear_regression-Table_S4C; pcbi.1003517.s010.xlsx-ST4D_PD_linear_regression_genes-Table_S4D; pcbi.1003517.s010.xlsx-ST4D_PD_linear_regression_genes-Unnamed_3; pcbi.1003517.s010.xlsx-ST4D_PD_linear_regression_genes-Unnamed_18
Genes (137): CD163 QTMAN TIAM1 MPZL3 RNF13 MNDA FAM13B UBR5 ITGAM PICALM DYNC1H1 ATXN2 HDDC2 UBQLN1 SELL GUK1 SSH1 NLRC5 BAG6 BRWD1 RHEB SPG21 SNAPIN SERPINA1 RNASEH2B DIS3 PDCD6IP TM2D3 GAS7 BAZ2B ANKHD1-EIF4EBP3 SMCHD1 LILRB4 DOK3 SYNCRIP UIMC1 AP2B1 CD4 MON2 CEP350 ARAP3 XPO6 LYST SLMAP FGD3 NIPSNAP2 PRRC2C AREL1 ATF7IP IFNAR1 PDLIM1 PTPN12 CD244 LYZ NDUFS1 MS4A6A PTEN ANKRD12 LRRFIP1 NLRP1 MCTP2 THBS1 PIK3CA ZNF468 CNOT1 AGTRAP RAP1GDS1 ITGAL SMG1 KDM1B ROCK2 NCKAP1L ADCY7 TBC1D10A PAPOLA CSGALNACT2 ABTB1 XPO4 BPTF RMC1 PARP8 ADD3 UTRN GSN KDM1A KMT2A JDP2 SLC38A1 PUM2 IQGAP1 RAB6A ATF2 RESF1 FLI1 MGME1 CYRIB USP1 SETD2 ITFG2 STAT1 SLC12A6 IQGAP2 ZZEF1 CAST YPEL5 DNAJC13 TBL1X STAU2 NAMPT OGFRL1 TNFRSF10C STAG2 DENND1A PRKCD AKAP9 HNRNPD USP25 PPP4R1 TGFBI POLR2A ORC5 ITGA2B UBE2K CIITA AKAP13 TNPO1 UBN1 SNCA FBXO9 RNF213 UBXN7 TSC2 LPGAT1 SS18 ITGAX RAB9A PTPRC

Column: pcbi.1003517.s010.xlsx-ST4C_PD_linear_regression-Unnamed_3; pcbi.1003517.s010.xlsx-ST4D_PD_linear_regression_genes-Unnamed_2
Genes (138): LRRFIP1 AP2B1 PRRC2C OGFRL1 CSGALNACT2 IQGAP2 PRKCD NLRC5 ROCK2 MCTP2 TSC2 NIPSNAP2 AKAP9 JDP2 SSH1 CD4 RAB6A CEP350 SELL AKAP13 TM2D3 CAST UBN1 PDLIM1 GSN ITGAM ORC5 USP25 NDUFS1 DIS3 ARAP3 TNFRSF10C RESF1 ITGAL IFNAR1 ATXN2 STAG2 NCKAP1L PDCD6IP RNF213 KDM1A XPO6 BAZ2B STAT1 SMCHD1 BAG6 TBC1D10A SLC35G6 ATF7IP HNRNPD CIITA ANKRD12 HDDC2 ABTB1 ITGA2B UIMC1 PIK3CA SMG1 QTMAN SPG21 LPGAT1 PTEN ZZEF1 RNF13 FAM13B TBL1X FBXO9 ATF2 CYRIB GAS7 SYNCRIP DYNC1H1 FGD3 XPO4 LILRB4 DENND1A USP1 PPP4R1 RMC1 UBR5 DOK3 TGFBI ITGAX CNOT1 MS4A6A ADCY7 MON2 RAP1GDS1 MPZL3 KDM1B GTF2I DNAJC13 CD163 ADD3 SLC12A6 BPTF PARP8 MGME1 KMT2A NLRP1 TIAM1 LYST ZNF468 UBQLN1 PICALM NAMPT SLC38A1 THBS1 PTPN12 CD244 RAB9A SNAPIN FLI1 MNDA IQGAP1 AREL1 SNCA UTRN SETD2 BRWD1 LYZ ITFG2 FCGR2C PTPRC TNPO1 GUK1 PAPOLA SERPINA1 UBE2K RNASEH2B RHEB STAU2 SLMAP UBXN7 YPEL5 PUM2 SS18 AGTRAP

Column: pcbi.1003517.s010.xlsx-ST4F_DBS_SI-Table_S4F; pcbi.1003517.s010.xlsx-ST4F_DBS_SI-Unnamed_3
Genes (1031): EIF5 PLB1 DUS1L PNKP CAPS PDE4DIP GPR155 ITGB5 MTCL2 KMT2E BRCA2 PPRC1 VWA5A MAP7D3 KHSRP BLNK CNKSR2 ANKRD26 SFMBT1 BUB1 PFAS SUPT3H RPSA GALNT2 WEE1 CCDC138 PAK4 BUD13 ABHD14A-ACY1 TSPOAP1 PALS2 KCNMB3 MEST PTPRA LRCH1 DNMBP MATR3 L3MBTL3 WDR7 IQSEC2 TIMM10B TFDP1 TMEM87A TFDP2 PCK2 CFAP44 SLC12A2 FHOD1 MINDY3 ATP6AP1 AP4S1 DNAAF4 CDK16 HECW2 CEP152 BBC3 DDX1 SLC38A6 ANXA4 ZNF543 ARHGAP11A OGFOD1 KMT2C TFR2 CCDC180 GNL3 IL7 LARP1B CHCHD10 NSMAF ABCB1 IFT88 DPY19L4 HSPA9 MCTP1 MTOR TPM1 GPR137 ATAD5 PATJ LRRK1 WDR97 EML5 EGFL7 PRMT7 QPCTL DYNC2I1 EXTL3 ZFAND3 CCDC50 STRIP2 KRIT1 PNPLA8 MSRB3 WHAMM CHD4 PES1 ANKRD16 RBKS AP1S2 RNF4 ARPC4 SLC38A10 VWA8 DDX11 NUCLEOLIN LITAF SLC25A24 TLK2 CLCN3 MBD2 RFX7 CEP89 UAP1L1 ANKRD6 UBAC2 TIPIN ACD PDE3A AOC2 NOP58 NONO PKD2 CFAP119 CALCRL LRP6 OFD1 NFYC BLTP3B TMF1 IRAK2 RRP9 DEPDC1B GSE1 PLCB1 CHD8 ZNF585A NOAZFP BBOF1 EML3 USP47 HIP1R DHX37 SPATA7 CAMSAP1 PHC1 SYNGAP1 DENND5B BMERB1 PARD6A KCTD18 SHCBP1 SMAP1 FUT8 CLMN BTLA C1orf159 SRFBP1 ATAD2 FKTN ZNF107 SCN3A SLC75A1 MRE11 USE1 ZC3H7B PDE8A ITGA6 MEF2C TNFSF10 CC2D1A HAL PTPRO ZFP28 IGSF9B TSNARE1 LRBA LRRCC1 LANCL2 NIPAL3 STK11IP SEPSECS CLIP2 FOCAD AP1AR AKT1 BACH2 FANCA NLRC3 CEP128 DTNB FMO4 SLC6A8 MYOM1 DNAAF11 ZFHX3 RALGAPA2 ARHGAP42 RPLP0 LAMP3 IFT38 TMEM62 CARNMT1 MTA1 KIAA0319 B4GALT4 FOXK1 TNIK TTYH2 TUT7 FAM117A TTN RBMX CWC22 DPP8 BRPF1 CLOCK CCDC81 AHCYL2 ITGA9 SCCPDH AAAS RBM22 PLXNA4 TMEM18 TPM3 SLC22A15 DOCK7 MIA2 CHRNA10 CAB39L AGO2 TBC1D32 MINDY1 NUGGC PRXL2C NBEA ANO9 CENATAC TANGO2 RPL31 NF2 NOM1 SND1 USP24 MRPL2 NXF1 SLC4A4 TMCO1 DCLRE1C CTNNA1 WIPI2 PARD3 ADCY6 MRPL37 LMBR1 DCTPP1 LDHD GOLIM4 TCP1 TSEN54 NRG1 SANBR ALDH16A1 AGER PCYT1B PROSER3 XPOT HOOK1 CLUH RALGPS1 CHEK2 LAMC1 ARNT METTL25 NEDD9 NME8 TRPM4 CHURC1-FNTB POLR3B ZSCAN18 TBCD DEAF1 DOT1L SATB2 MAP2K3 UTP20 MON2 RBBP9 SLC37A2 PTK2 CD99L2 RPTOR ACCS PARK7 TNS3 ANKS1A FMNL2 DNAAF9 TRIP11 FAM91A1 CDCA7L CLK2 INTS1 TBC1D19 CEP131 RELL1 WARS2 SNED1 EPB41L4A TRIT1 ANKAR NFE2 ERC1 WDFY4 NUP37 GADD45G AVIL TRPV1 SAMD3 KIF16B NRROS BNIPL RIPOR1 MANEAL FLT4 SDHA NFIC GTF2H1 RBM44 PCNP STAT4 PAN2 SLC30A9 MTBP ROMO1 GEMIN2 FYTTD1 CLK3 CAPN10 DCHS1 ADAM28 TSGA10 TMTC1 THADA ELP5 TCTN1 GPS1 IMPG2 NAPEPLD ATRIP CAPN7 ARMC10 SEPTIN9 SYCP2 C5 NCAPH UBE2V1 ITGAV AFAP1 NUP160 KALRN VWF PLXNA1 MEI1 NRP2 NUDT14 PLS1 CPSF6 STK36 AP2A2 RFC5 MINK1 ADAMTS10 NUP188 RBM19 TMEM116 EBF1 MAP7 EXTL2 CENPN IDS OPLAH ZMYND10 MYBBP1A CCSER2 TRIM9 TMEM254 EPHA2 CCHCR1 ULK2 ZNF222 ZNF680 ABCA13 MEF2D WDR37 PKP4 DTWD2 OAS3 INPP5F UBAP2 SFXN1 MKI67 BCL2L12 CDC42 PPP2R5B TIMELESS KCNJ15 P2RY2 DHCR24 PM20D2 SIPA1L3 PAXIP1 PLEKHA1 BCR CHKA ERMN EEIG1 DYNC2H1 DLGAP5 NUP214 MCRS1 ATG14 ADAMTS1 EPHB6 BBS4 SMPD4 UBTD2 CD7 ANKDD1A QRICH2 CETP CD47 WASF3 PLEKHA3 TMEM38A IRF6 SUPT6H STIL PLK1 FHDC1 CPM ZNF532 SNX24 VIL1 NACA DERL3 DNAAF10 SLC26A11 RNF17 AFAP1L2 ZNF563 HSPH1 MAPK11 PYROXD2 TOE1 PRICKLE3 UACA CLEC4C EIF4ENIF1 COL6A2 GPN1 AFF2 CARMIL1 PRPF40B PPIP5K2 SRP72 KIF11 ICAM1 SLC2A13 MAP2K5 EMSY REEP4 COL19A1 GRHL1 PRDM15 R3HDM1 ENTPD5 CMTM3 ZNF121 CCDC17 FNIP1 YAF2 ENO3 ZNF589 SLC18A2 PISD DHX38 SIPA1L2 TRPT1 TTBK2 NOC2L ATP2C2 ARHGAP24 UTRN TMEM70 ANKRD52 LAPTM4B CLSPN CDH23 SLC13A3 HIKESHI TLN2 RPH3AL DCP2 ZNF143 MBNL2 TTC33 ARHGEF19 ZNF568 SUPT20H RNF212 FBN2 ZNF250 ZNF366 ABCC1 RRM1 AKAP9 SLC26A8 CTDNEP1 WDR77 CLCN6 RAMAC SLC9B2 PTPRF NPHP3 ATP13A2 GPSM2 ZBTB44 PDE4B SKIC2 RASGRP3 RNF111 OLA1 ERAP1 CA8 TNFRSF9 MED12 CCDC141 ZCCHC7 BMP1 ARHGAP32 AFG3L2 COL4A3 COQ10A RPL27A SH3TC2 DMXL2 VAV3 LLPH SP100 GATA1 NSFL1C HPCAL1 MEIS1 USP53 PASK VCAM1 VEGFB NRCAM SEZ6L DNAJA3 NFE2L3 PHACTR2 EPG5 SFXN4 MGLL TSEN2 KNTC1 ITGA1 PTPRS ZCCHC18 FBF1 CD40 VKORC1L1 NIBAN3 RGS12 DRAXIN DYM SLC25A42 NUBPL PDE1B FYCO1 ACSL5 RGS3 MCCC2 COL5A3 MIS18BP1 PXN ZNF397 PPP1R21 PLEKHG2 DNAJC13 CAD SLC25A26 CYB5R1 WDR33 DYRK1B NCAPH2 TMEM216 CAPN1 C1R SMG1 CLASRP HHAT CTBP2 C2CD3 RTTN MELK DHX40 RNF170 BTBD9 LMNB2 SLC35H1 CCDC171 ACOX3 BANK1 CDK11A RNF217 PSD3 POLD1 HDGFL2 CEP250 PHLPP1 EFCAB11 CD226 TYW1 SIRT2 PAPSS2 HDAC6 ARHGEF11 STAMBP SLC33A2 RBL1 NFATC1 CRHBP NCK2 SLC25A16 ATP9B HMOX2 MKLN1 NFS1 PUS10 HECTD4 POP7 PRUNE2 STAG1 TKTL1 UBE2D3 IPO4 AASS UBE4B OBSCN RHBDD1 CTU2 KIAA0753 EYA3 MIPEP OCIAD1 TDRKH DNMT1 TPX2 PARP10 CAST MRPS35 UBXN2A HNRNPA1L2 PITRM1 TSPAN13 DST TRPM2 HLA-DQB2 ZNF460 CXCR2 SGK3 MIS18A POLR3A REPIN1 MCM8 ITLN1 DNAH10 CSPP1 ZNF684 UNC119B L3MBTL2 EVC FAR2 NEURL4 ATP13A3 PRPF3 DUS3L PHF2 TTC3 DAPK3 FAHD2B PDAP1 ELMO3 BIN1 TBCK CLHC1 PRDM5 DGKE ITSN1 TSHZ3 KLF1 NOPCHAP1 ADAM9 PLCH1 TNRC6B ACAD10 DOCK9 ZNF175 ABCC4 IPPK SOX13 BBS9 SCML1 MLLT10 IPO9 DOLPP1 AGAP1 ZBTB41 SIGLEC1 DGKA COMMD7 RORA SMG6 ERCC2 CCDC15 SIRT5 FHL1 ZNF35 AUTS2 PRELID2 LRRC37B MAP3K6 EIF2AK3 SIL1 SLC17A9 ADGRG5 EHMT2 RELA MCM4 FANCC UBR1 SNX4 MED4 SYNE1 ENTR1 PC TCF4 RRBP1 ANK1 HEATR1 ZNF354C MUS81 SZT2 ENPP2 DZIP3 GLIS3 CPAP EXOSC7 EIF4G3 EEA1 CFAP70 NCKIPSD DNAH1 TSPAN6 SELENOI SFXN5 TEC CABP4 DHRS9 TIMM21 COL4A4 ADAP1 MORN1 PHF7 C1QTNF3 WWP2 MERTK FCMR AASDH MROH8 LIG3 RCAN3 TLR3 RCC2 TAF6 MAPDA NRP1 PLEKHG1 ATP8B4 ZNF362 IFT172 BRCA1 TAF4 CAMSAP2 MICAL2 SPNS3 FERRY3 ITGB4 RPL21 TMEM14A METTL2B MYO7B GSTZ1 U2AF1 MDN1 ARG1 MTHFSD CEBPZ LRRIQ3 NCAPD3 PHACTR4 SCRIB HIBCH AHI1 CLASP1 ABCC6 ANXA7 DPY19L3 PTGS1 PIDD1 MAP3K10 HSF4 INTS11 SLC11A2 MAP4K5 NEO1 ARMC3 DBF4 PAIP2 TMOD2 USP9Y MCUR1 CDK5 LGR6 COX11 CCDC13 PID1 UBE2G2 GNAS PARP1 C1QA USP13 ATXN2L KHDRBS2 FARP2 SAMD4B VPS13C ZC3H18 KLHL2 NAB1 SIAE BORA TRAPPC13 NOP56 STRN3 ZNG1A SON SH2D4B DYNC2I2 FSD1L FGGY POLE AACS ATF2 SPHK1 PEX5 OSBPL1A NCOA7 KDM1A UBR4 GCOM1 PPP1R7 NEK1 AKAP6 POLN SLC39A13 TLE3 CDC42BPA ADAM23 ZNF804A ZFYVE26 INTS3 DYNC2LI1 COPS7A SEC14L1 RALGAPB ASNS CTNNAL1 TCERG1 PLD2 FGR WASHC2C OSBPL7 RNF31 TNRC6C AP3D1 FAM120C USP10 SYNE2 SLC10A7 APBB3 LIG1 SIGLEC8 FOXP4 NEB MAD2L2 NSD2 DMXL1 GANC RANBP9 KRTCAP3 ZNF491 RFNG SPATS2L NSL1 TPCN1 DCBLD1 LMLN HDAC10 FOXP1 GON4L ZSWIM5 DCPS PER1 DGKH DRAM1 ORC1 TTC28 SIK2 KAZN RPS20 ACYP1 PNRC2 TNS1 LTBP2 IL4I1 PI4K2B IARS2 KCTD10 USP19 DNAJC18 VARS1 SPHK2 WDR25 ZNF699 CUBN TBC1D16 NPHP4 TBC1D5 IQGAP1 CARS2 LIMS1 NBEAL1 SLC25A3 ABCB4 TTC1 ZNF17 MYL4 ZNF112 LLGL2 TJP2 TG CHD7 ARAP3 SLC4A8 TOMM34 ATN1 PIP5K1A DCTN1 GRAMD1B SASH1 EGF ADAM12 SLC39A8 ABCD1 PKHD1L1 JAG1 SPINDOC PIK3C2A SCLT1 EIF3A CEP135 CTSF PPIG YBEY CARM1 NID1 MCTS1 GLIS2 ATR SLC25A13 CACNA1E HECTD1 LMAN2L MAP4 RBBP8 KCNQ5 PHF6 MTMR2 TCEA3 ZNF263 CEP290 ESYT1 KRABD3 RPAP1 ADAM22 TRIM10 GCN1 RUSF1 MSL3 SEC14L5 RTN3 HGD TSC2 GTF3C3 NAA16 RGS9 SCARB1 CYB561 B3GALNT2 PPP2R1B SPNS2 AXIN2 ITPR3 CSGALNACT1 BBS7 IL16
